Gene lists read by software from the paper's tables and supplementary files (Rummagene). Names were converted to human gene symbols, whatever the organism studied; row order is not kept.

Genes (35): ACSM4 ANKRD35 ATM C12orf57 CCNT2 CD163 CFAP46 DCAF8L1 DENND2C DLGAP1 DOCK1 FADS6 GPRIN2 HELZ2 HLA-A HSPA6 ITGA10 KRT4 LAMA5 LRIF1 MCTP2 MINDY2 MMP7 NPAT NPR2 OR4C46 PRRC2B SHROOM2 SLC39A1 SLFN5 SPATA20 TENT5C TPTE ZCCHC14 ZNF777
Column: jcn-14-498-s002.xls-homo_0_01_filter-Gene_refgene; jcn-14-498-s001.xls-homo_0_01_filter-Gene_refgene
Caption: in family RDHT02, four variants were identified (Table 1) from the filtered exome data (**Supplementary Table 2**)  Supplementary Table 2

Paper: PMC6172491
